Paper: PMC3017385
Source: Rummagene, which extracts columns of genes from supplementary tables. Genes are given as human symbols even where the study used another organism, and not in the table's order.

Column: v1.xml-Table_1-Gene_symbol
Genes (12): AGR2, AR, CA12, CCND1, CYB5A, ERBB2, ERBB3, FOXA1, GRB7, SLC39A6, STARD3, TFF3

Column: v1.xml-Table_4-Top_genes
Genes (14): ASPN, COL1A1, COL3A1, COL5A2, EFEMP2, EGR1, EZR, MCM4, NPDC1, RBM5, TOP2A, TRPS1, VCAN, YY1
